Paper: PMC7813757
Gene lists read by software from the paper's tables and supplementary files (Rummagene). Names were converted to human gene symbols, whatever the organism studied; row order is not kept.

Column: fcell-08-611444.nxml--TLR
Caption: PD-L1, Programmed death ligand 1 (PD-L1).The agonists and adjuvants of TLRs are shown in **Tables 1**  The agonists of TLRs in the immunotherapy of gastric cancerTLR2TLR2/TLR4TLR3TLR4TLR5TLR7TLR9
Genes (6): TLR2, TLR3, TLR4, TLR5, TLR7, TLR9
